Paper: PMC9459254
Gene lists read by software from the paper's tables and supplementary files (Rummagene). Names were converted to human gene symbols, whatever the organism studied; row order is not kept.

Column: CAS-113-3221-s001.docx-0-Table_S1_The_241_genes_of_cetuximab_signature
Caption: signature were extracted from the normalized comprehensive gene expression data for each cohort (Table **S1**)  Supplementary Material  Click here for additional data file
Genes (40): EREG, ACOT13, FABP3, ENTPD6, DMRT2, APMAP, FITM2, CCDC88B, ECHDC3, KAT2A, DNAAF5, E2F5, CHCHD7, CAMKV, BCAS4, FADS6, FJX1, DNMT3B, ENGASE, COPS5, AMACR, JUN, FOXD2, CTNNBL1, CES1, ABHD12, CYP2W1, DDX27, KIF26A, HDGFL3, C8orf33, ACOT8, CEACAM7, GDPD5, FHDC1, CEL, GZF1, FN1, BNIP3, CDIP1

Column: CAS-113-3221-s001.docx-1-Table_S1_The_241_genes_of_cetuximab_signature_continued
Caption: signature were extracted from the normalized comprehensive gene expression data for each cohort (Table **S1**)  Supplementary Material  Click here for additional data file
Genes (40): MED30, NUPR1, PSMA7, SCML2, RARRES2, SLC1A7, PLAGL2, RAE1, SMTNL2, PAAF1, NXT1, PCMTD2, NANP, SLC6A4, PLTP, SLC5A6, MAGEA11, KLRG2, PIGU, SLC19A3, PTP4A3, PRR15, MAP7D2, POFUT1, NXPE4, PPP1R3D, SNRPB2, PDE3A, NOD1, NELFCD, RAMP2, PPP1R14A, RASL10B, SERPINA6, MOCS3, MYC, RPRML, MPLKIP, SLC39A2, SERPINA10

Column: CAS-113-3221-s001.docx-2-Table_S1_The_241_genes_of_cetuximab_signature_continued
Caption: signature were extracted from the normalized comprehensive gene expression data for each cohort (Table **S1**)  Supplementary Material  Click here for additional data file
Genes (40): AQP5, WIF1, SORBS1, ABLIM3, TAF4, URAD, TIMP3, ANXA1, YAE1, SPATA25, ALOX5, STAT5B, ARSJ, ADTRP, TRIM54, TMEM70, AHCYL2, ANTXR2, WASF3, ZNF34, ANO1, TOP1MT, ANXA10, TMEM252, BHLHE41, BLVRA, SNURF, ARHGEF37, TGIF2, SNRPN, AGRN, TTPA, ALPG, SYBU, ARHGEF28, SUSD3, FASTKD4, APOL1, TP53RK, TSPAN6

Column: CAS-113-3221-s001.docx-3-Table_S1_The_241_genes_of_cetuximab_signature_continued
Caption: signature were extracted from the normalized comprehensive gene expression data for each cohort (Table **S1**)  Supplementary Material  Click here for additional data file
Genes (40): FAM114A1, CREB3L1, CCL5, HOXD4, CD109, FYN, HOXD8, FAM177B, CTSE, HOXD9, CDCP1, SACK1A, GJB5, DGKA, FCGBP, BST2, CD200, GRAMD1B, GNA15, EPHA4, DUSP4, CTDSPL, CHST15, CAV2, FSCN1, CA2, CDKN1A, CDKN2B, VPS35L, HOXD1, GLG1, CALB1, DOCK5, GPX8, F3, HOXD13, FKBP1B, CD55, HBA2, CREG2

Column: CAS-113-3221-s001.docx-4-Table_S1_The_241_genes_of_cetuximab_signature_continued
Caption: signature were extracted from the normalized comprehensive gene expression data for each cohort (Table **S1**)  Supplementary Material  Click here for additional data file
Genes (40): NFKBIZ, IFIT2, RAB27B, IFIT1, PHLDA1, IGFBP6, IL1RN, LCK, HSD17B2, MLPH, MAP3K6, IFI44L, PXN, LCN2, KYNU, KRT7, PLAAT3, HYAL1, KRT5, KLK6, PLK2, IFI16, NRN1, ITM2C, OASL, PTPN13, KLF12, LEF1, NTSR1, MUC2, NRP1, IFIT3, LYZ, KLK7, HR, PDE4D, PLXNB3, IGFBP3, KCNS3, MDFIC

Column: CAS-113-3221-s001.docx-5-Table_S1_The_241_genes_of_cetuximab_signature_continued
Caption: signature were extracted from the normalized comprehensive gene expression data for each cohort (Table **S1**)  Supplementary Material  Click here for additional data file
Genes (41): VNN1, TFF2, TCN1, TNIK, WSB2, STING1, SBSPON, TUBB2A, ZNF385A, TRIB2, ZBTB7C, SERPINA3, TM4SF4, ZNF300, SEMG1, UNC5B, SELPLG, SYTL5, SPATA18, SOX2, REG4, RHOBTB3, TNC, TRERF1, RAMP1, SERPINB5, SGCB, SLITRK6, ULBP2, SDR16C5, SMARCA1, TMEM263, ZIC2, THBS2, TRNP1, SPTSSB, RAB38, RHOF, WARS1, RARRES1, VSIG2

Column: CAS-113-3221-s001.docx-8-Table_S4_The_16_probes_used_for_classifying_HMCC_and_LMCC_3
Caption: signature were extracted from the normalized comprehensive gene expression data for each cohort (Table **S1**)  Supplementary Material  Click here for additional data file
Genes (14): FADS2, GLI3, MDGA1, KIF1A, WNT3, FBXO27, KCNK17, BASP1, CCDC3, CLGN, GRID1, SLC22A17, ADAM23, MED12L
